Source: Rummagene, which extracts columns of genes from supplementary tables. Genes are given as human symbols even where the study used another organism, and not in the table's order.

Genes (6): CD3E, CD3D, CD4, CD3G, CD8A, CD8B
Column: fgene-12-633564.nxml--Gene
Caption: both stress groups. We identified opposing differential methylation in these genes between stress groups (**Table 2**)  Weaning differential methylation and expression of T cell co-receptor genesCD3ECD3DCD3GCD4CD8ACD8B

Paper: PMC7893110
